Source: Rummagene, which extracts columns of genes from supplementary tables. Genes are given as human symbols even where the study used another organism, and not in the table's order.

Genes (27): ACTR2 ALDOA APOA4 CD163 CD44 CRTAC1 CST3 FCGR3A FITM1 GALE GP1BA GSR HSPA8 ICAM2 IGL ILK LCP1 LDHA LDHB LGALS3BP MMP9 MMRN1 PLTP PRG4 PTGDS SERPINA5 VWF
Column: mmc1.xls-DEPs-Gene_Name

Paper: PMC13654335
